Paper: PMC10723401
Source: Rummagene, which extracts columns of genes from supplementary tables. Genes are given as human symbols even where the study used another organism, and not in the table's order.

Column: nihpp-2023.12.07.570610v1.nxml--Gene
Caption: high school education. Among white NH participants, no associations passed the genome-wide threshold. See **Table 2**  Putative functions of genes in which the top exposure-associated DNAm sites sit; with details of how many sites within that gene were identified, and in which main analysis EWAS they were identifiedBlack NHZNF286BPLXND1FUT6KLF6FOSFOSBZFP36DUSP1VIMPDE4DMALAT1CYTIPZEB2PTPRCNPNTADPRHL1
Genes (14): FOS, PLXND1, CYTIP, PDE4D, VIM, ADPRHL1, ZFP36, ZEB2, FOSB, NPNT, PTPRC, DUSP1, FUT6, KLF6

Column: media-3.xlsx-Meta-analysis-gene
Caption: structural and self-reported, economic hardship, and air pollution; these are described in detail in **Supplementary Table 2**
Genes (46): LRP5, SYNGR3, TRA2B, KDM6B, ZEB2, CD55, CUX1, RAVER1, H3-5, ZFP36, KYNU, MC1R, CHLSN, ERCC1, CEP95, LRRC14B, ENSA, DGLUCY, TAPT1, VIM, DUSP1, MCL1, SSH3, CASP7, CLEC1A, GLUL, EEF1A1, SAMSN1, TENM3, KLF6, NAMPT, GIPC2, IQSEC1, FTH1, SRGN, PIGG, PTPRC, KCTD18, DHFR2, CYTIP, CD82, FOSB, LARP4B, ZBTB45, SLC2A4, FOS
